Source: Rummagene, which extracts columns of genes from supplementary tables. Genes are given as human symbols even where the study used another organism, and not in the table's order.

Genes (30): XRCC5 MSH5 MSH6 SMC5 PSMC3IP MND1 ATM DMC1 MUS81 DNA2 FEN1 MLH1 PMS1 TTK HFM1 RTEL1 REC8 SMC6 MRE11 RAD50 EXO1 SLX4 RAD17 MSH3 RAD51 MSH2 SPO11 ATRX MLH3 LIG4
Column: 12915_2025_2246_MOESM1_ESM.txt--name

Paper: PMC12096724
